Paper: PMC10682404
Gene lists read by software from the paper's tables and supplementary files (Rummagene). Names were converted to human gene symbols, whatever the organism studied; row order is not kept.

Column: 41467_2023_43656_MOESM8_ESM.xlsx-Sheet_1-CD8_cytotoxic
Caption: DGE results ranked by the fold-change. Pathways and gene sets were downloaded from the MsigDB7**5**  Supplementary Data 5
Genes (28): PRF1, KLRG1, GZMK, HLA-C, CD8A, IFNG, ITGAM, TGFB1, GNLY, APOBEC3C, CD8B, GZMH, FASLG, GZMB, NKG7, LYST, ZEB2, TNF, B2M, BLNK, CCL5, CCL3, CCL4, KLRK1, CSF1, KLRF1, GZMA, CST7

Column: 41467_2023_43656_MOESM8_ESM.xlsx-Sheet_1-NK_receptor
Caption: DGE results ranked by the fold-change. Pathways and gene sets were downloaded from the MsigDB7**5**  Supplementary Data 5
Genes (18): KLRF1, KIR2DL3, KLRC1, KIR2DL1, NCR1, KLRK1, KIR2DS1, NCAM1, KLRC4, KLRB1, NCR2, KIR2DS2, KIR3DL1, KLRC2, KIR2DL2, LILRB1, KLRD1, KLRC3

Column: 41467_2023_43656_MOESM8_ESM.xlsx-Sheet_1-NK-like_cytotoxicity
Caption: DGE results ranked by the fold-change. Pathways and gene sets were downloaded from the MsigDB7**5**  Supplementary Data 5
Genes (42): KLRC3, NCR1, SIGLEC7, CD247, IRF4, CCL3, CCL4, ID2, IL18RAP, KLRC2, TNFAIP3, FCRL6, NKG7, CXCL1, NCR3, IL2RA, KLRC1, HOPX, GNLY, IFNG, CD3D, CCL5, KLRC4, KLRK1, PTPN4, FCER1G, IL2RB, KLRD1, CTSW, EGR2, NCAM1, PRF1, KIR3DL2, KIR2DL3, FCGR3A, KLRB1, KLRF1, NCR2, CD160, CD244, LYZ, ZEB2

Column: 41467_2023_43656_MOESM8_ESM.xlsx-Sheet_1-NK-like_suppressive
Caption: DGE results ranked by the fold-change. Pathways and gene sets were downloaded from the MsigDB7**5**  Supplementary Data 5
Genes (16): KLRC1, PDCD1, KIR3DL2, BTLA, KIR2DL4, IL10, CTLA4, CD160, KIR2DL1, FOXP3, KLRG1, KIR3DL3, TGFB1, FAS, IL4, ENTPD1

Column: 41467_2023_43656_MOESM8_ESM.xlsx-Sheet_1-NK-like_activating
Caption: DGE results ranked by the fold-change. Pathways and gene sets were downloaded from the MsigDB7**5**  Supplementary Data 5
Genes (24): KLRF1, CCL4, KLRC2, KLRK1, NCR1, EGR2, GNLY, CD8B, NCAM1, NCR2, FCGR3A, NCR3, CCL3, ZEB2, CXCL1, IRF4, FCER1G, KLRD1, CD3D, IL2RA, CD8A, NKG7, SIGLEC7, LYZ

Column: 41467_2023_43656_MOESM8_ESM.xlsx-Sheet_1-NKT
Caption: DGE results ranked by the fold-change. Pathways and gene sets were downloaded from the MsigDB7**5**  Supplementary Data 5
Genes (19): NKG7, KLRD1, TYROBP, IFITM2, CCL4, FGFBP2, FCGR3A, HCST, CD8A, GZMK, GZMH, NCR3, GNLY, CTSW, KLRF1, GZMB, CST7, PRF1, CD3D

Column: 41467_2023_43656_MOESM8_ESM.xlsx-Sheet_1-NK
Caption: DGE results ranked by the fold-change. Pathways and gene sets were downloaded from the MsigDB7**5**  Supplementary Data 5
Genes (25): CCL3, KLRC4, GNLY, KLRB1, SPON2, GZMA, KLRD1, KIR2DL4, FCER1G, CCL4, KLRK1, CTSW, GZMH, KLRC1, NKG7, KLRF1, KLRC3, XCL1, GZMB, XCL2, PRF1, TYROBP, PTGDS, NCAM1, CST7

Column: 41467_2023_43656_MOESM8_ESM.xlsx-Sheet_1-NK_complete
Caption: DGE results ranked by the fold-change. Pathways and gene sets were downloaded from the MsigDB7**5**  Supplementary Data 5
Genes (44): KLRC4, GZMB, NCR2, IL2RB, KLRF1, CCL5, XCL1, KLRK1, FCRL6, PRF1, IFNG, CD247, FCER1G, GZMH, GZMK, CD3D, FCGR3A, KLRD1, CD244, IL2RA, KIR2DL3, CCL3, ID2, NKG7, KLRC3, CXCL1, KLRC1, IRF4, EGR2, GZMM, CTSW, NCAM1, XCL2, CCL4, NCR3, TNFAIP3, KIR3DL2, KLRC2, KLRB1, MYBL1, CD160, IL18RAP, NCR1, GNLY

Column: 41467_2023_43656_MOESM8_ESM.xlsx-Sheet_1-Progenitor_exhausted
Caption: DGE results ranked by the fold-change. Pathways and gene sets were downloaded from the MsigDB7**5**  Supplementary Data 5
Genes (41): CXCR5, CCR7, CCR6, FHIT, CD9, FOXP1, SATB1, CLYBL, SOX4, LEF1, LRIG1, TBX21, CD22, CD83, JUN, CD81, CXCR4, PTPN6, FOS, CLDN10, NTRK3, NR4A2, ID3, KBTBD11, KLHL6, SELL, ARHGAP26, CNKSR3, ITGB1, KLF4, LRATD1, TOX, IGF1R, TGFBR3, LTA, PRXL2A, PTPN2, TCF7, CXCL10, IFIT3, IL7R

Column: 41467_2023_43656_MOESM8_ESM.xlsx-Sheet_1-T_cell_exhaustion_ZhangCell2017
Caption: DGE results ranked by the fold-change. Pathways and gene sets were downloaded from the MsigDB7**5**  Supplementary Data 5
Genes (76): WHRN, TNFRSF9, CREM, ADGRG1, CD2BP2, MYO7A, PRDX5, WARS1, SNX9, ICOS, CCND2, CD38, TRAFD1, CTLA4, RGS1, UBE2F, IFNG, LAG3, RAB27A, CSF1, ACP5, CCL3, DUSP4, IGFLR1, FUT8, ITM2A, NAB1, PKM, GZMB, MYO1E, SYNGR2, MTHFD2, GALM, RGS2, CD27, IL2RB, SNAP47, HAVCR2, TPI1, VAPA, CTSD, AKAP5, HLA-DRA, BST2, TNFRSF1B, LYST, MTHFD1, PARK7, ITGAE, IFI35, PHLDA1, SARDH, TIGIT, CD63, HLA-DMA, PRDM1, NDFIP2, MS4A6A, RALGDS, ID3, PRF1, STAT3, HMGN3, YARS1, AFAP1L2, CXCL13, CHST12, PRKAR1A, TOX, FKBP1A, SIRPG, LAYN, ENTPD1, VCAM1, CXCR6, PDCD1

Column: 41467_2023_43656_MOESM8_ESM.xlsx-Sheet_1-Exhaustion
Caption: DGE results ranked by the fold-change. Pathways and gene sets were downloaded from the MsigDB7**5**  Supplementary Data 5
Genes (25): TOX, CD28, LAG3, CCL4, CTLA4, KLRB1, HAVCR2, CXCR5, LAYN, FASLG, CXCR6, CCL3, TBX21, TNFRSF1B, TIGIT, PRDX5, ENTPD1, CD27, PRDM1, EOMES, MAF, CD38, TNFRSF9, PDCD1, ID3

Column: 41467_2023_43656_MOESM8_ESM.xlsx-Sheet_1-Exhausted_ray
Caption: DGE results ranked by the fold-change. Pathways and gene sets were downloaded from the MsigDB7**5**  Supplementary Data 5
Genes (314): SLC6A4, RFLNB, MRPL48, GATA2, KCTD12, VCAM1, LCLAT1, WHRN, PTPRJ, TM4SF1, NFIB, IFI35, FAM3C, PBDC1, RBM15, IRF6, HINT3, ZNF79, GSTO1, LYST, MITF, COPRS, VSTM4, NELFE, PER2, HINFP, DTHD1, CDKN1B, TMEM212, ABCG1, CNOT6L, MAP2, PLEKHG2, MTX3, TMEM150A, BET1, ADGRG1, KIAA1217, PARK7, ENPP2, USP33, RALGDS, AGAP1, TWSG1, HNRNPLL, PCLO, GSTM3, PDE4D, ZFP28, INCA1, WFS1, NKIRAS1, POLR2C, SPOCK2, ITGA4, RIN2, CD244, CD2BP2, RAB27A, NCAN, RGS16, NKX2-2, SYT1, MYO7A, FGF6, CYP2A6, CHL1, AHR, PHLDA3, PTPRC, SSBP2, NEUROD1, EVI5, COCH, COL19A1, CYP4V2, YAP1, POU2F1, AARD, SCN1A, EXOSC8, GPM6B, HAPSTR1, IRS1, NFATC1, TM2D3, POLR1B, ATP2A2, CXCL13, MYO6, TOX, ICOS, ZNF821, SPP1, INPP5F, VAMP7, MDN1, SCAMP1, SNAP47, CD3E, ACADVL, CD38, SIRPG, MCL1, CD8B, CTSD, P2RX4, NR4A2, IFIH1, PGGHG, TXNDC11, METAP2, STRA6, TNFRSF4, TGM2, VAPA, ID3, CSF1, TBXA2R, REXO5, MAP1S, DPP7, SPOUT1, APOBEC3A, RHAG, TP53INP1, EIF2AK2, ID2, ENTPD1, ZNF35, CANX, IL10, DDIT4, HAVCR2, GTF3C4, APP, TATDN3, ADAM7, EPCAM, HAO2, GBP2, ANXA3, GDNF, GNAO1, EFNB3, CARM1, STAT3, TTN, AFAP1L2, RGS1, OVGP1, ZNF620, RUNX3, SLC30A1, MTHFD2, GABRR2, IMMT, GALM, ITM2A, ATP5MF, SUB1, CFH, TRPC1, SYNGR2, CLDN11, CPSF2, IL2RB, PHLDB2, SF3B3, PTGER2, CFHR2, PLEKHA1, CLEC2D, SLC12A2, GCM2, CADM1, CELA1, HLA-DMA, PRDX5, LHCGR, SCAND1, PTPN12, CHST12, HMGN3, YARS1, CELF4, FCRL3, TPI1, FRK, PHLDA1, TRAFD1, NAP1L2, CLCA1, RGS10, CBLB, FHL1, SMAD1, CD27, EGR2, GDPD1, WLS, RGS2, DENND2D, ODF2L, NSDHL, KANSL2, SH2D2A, SLX9, MCAM, CREM, RPRD1B, TRAF5, TCF4, PDCD1, DUSP6, VSIG1, PLA2G10, ZNRF1, RXYLT1, ABCC9, TNFRSF1B, MYO1E, ELF1, MAPK13, EOMES, CRISP2, ITGAE, SIX1, OSBPL3, HMGA2, AUH, MSX1, LAG3, PCED1B, PRKAR1A, CXCL14, PIK3C2G, ZRANB1, TLR7, ACSL1, IL1A, DOCK7, ITPKB, NXNL2, PTGER4, TM2D1, PKM, EFS, DOCK8, CPA3, SCRG1, UQCC5, SLC7A11, GMCL1, PTK6, NEFH, CCRL2, CCND2, F2RL1, MTRF1L, ERCC5, MAGEL2, SCD5, DGKH, PRDM1, PABIR3, STAT1, PNRC1, GDAP1, RNF19A, TNFRSF9, AFP, NQO1, PAX1, GCSAM, FBXL18, LIN9, ELAPOR1, INPP4B, UBE2F, HTRA2, MIGA1, BST2, MS4A6A, ATXN1, HOXC6, IFNLR1, CTLA4, NOTCH4, TAPBP, IGF1R, ZNF239, DFFA, SPRED2, PCGF5, PAWR, TANGO2, ASXL2, TBX15, TERF1, CD22, GPLD1, CD8A, IGFLR1, NRK, CKMT2, LAYN, DUSP4, MRPS2, KCNAB1, SCN7A, NDUFA13, ANKLE1, AKAP5

Column: 41467_2023_43656_MOESM8_ESM.xlsx-Sheet_1-Terminal_exhaustion
Caption: DGE results ranked by the fold-change. Pathways and gene sets were downloaded from the MsigDB7**5**  Supplementary Data 5
Genes (137): CMKLR1, CDKN3, CTSC, RRM2, KIF2C, SH3YL1, SYTL2, CCR2, CHN2, CD38, CD7, TMEM163, ASPM, GZMA, CELA1, AURKB, IL10, RTN4RL1, CALCB, CX3CR1, TSGA10, CXCR6, S1PR5, CD200R1, E2F8, H2AC4, CSF1, GAS2L3, CDKN2C, MRC2, CD244, CDK6, FGL2, IRF8, PRR5L, HAVCR2, CCNB2, SOCS2, CHEK1, E2F7, H2AC7, CDKN2A, NUF2, SLC35D3, PERP, CCNA2, GLRX, CENPF, SLC16A10, NEDD4, F2R, CDC6, OSGIN1, ADAM8, TKTL1, NEB, MKI67, METRNL, SPATS2, RMDN2, GLP1R, CDCA5, PTGER4, ADRB1, CLSPN, NCF1, COCH, SHCBP1, CCL3, ARAP3, SPC25, OCIAD2, SPAG5, ITGAX, MIS18BP1, BUB1, BIRC5, MAF, FAXC, RASD2, FRMD4B, GPLD1, LAT2, H2AC8, KIF11, GCNT1, ACTN2, LRR1, PBK, CDK14, ICA1, CCL4, CENPE, SLAMF1, EPDR1, PRDM1, RASSF6, RIPPLY3, CCRL2, H2AC12, CEP55, SERPINE2, PLEKHF1, CISH, AHR, H2AC11, SLCO4C1, STIL, HTRA3, DENND5A, CDCA8, H1-2, UBE2C, CDK1, H2AC13, PRC1, ACOXL, TMCC3, TOP2A, MCF2L, ITIH5, NUSAP1, LGALS3, CDH1, GZMB, TG, TTK, ENTPD1, ADGRG1, MYADM, ESCO2, ENHO, DAPK2, NCAPG, DUSP5, CLGN, H2AC6

Column: 41467_2023_43656_MOESM4_ESM.xlsx-DGE_canonical_cell_typesFig1-gene
Caption: on gene expression profiles and identified eight clusters corresponding to canonical cell types (Fig. **1**)  Supplementary Data 1
Genes (858): TPST2, CAMK4, FHIP2A, LAT, TNFSF10, MXI1, RGS9, TKT, PTMA, NCOR2, RUNX3, ARAP2, CD2, LCK, ISG15, HLA-DRA, PRRC2C, DUT, OGT, LDLRAP1, PRF1, PELI1, MYOM1, PYCARD, RAB30, PILRB, TSPAN18, EEIG1, ODC1, SPX, KIF20B, CDC14A, NPC2, MATK, ZBTB20, CD84, TCEAL9, BTG3, DHRS3, GFI1B, ITK, MAP1A, CLDND1, ANK1, FASLG, CDC25B, SAMD3, GOLGB1, ZFP36L2, SLFN13, OFD1, CLU, PPP1R10, GUCY1B1, CD7, PSAP, DIP2A, AP1S2, SYTL1, ANXA1, PLEK, N4BP2L2, ENC1, ZNF185, NPDC1, STXBP2, GDF15, IL18R1, COTL1, ATG2A, DGKA, PLEKHG3, MKI67, HIP1R, AKAP9, ARG2, LBH, PDE5A, PARD3, LRBA, CD74, TLE5, POU2F2, CPEB4, PDGFA, CTSS, RHOC, PMAIP1, RGS2, CHD7, PTGDS, TPM1, CCNL1, RNF213, CSTA, MMP23B, PPP2R5C, GRHL1, CD4, HPGD, H2AC11, IL2RA, LGALSL, HNRNPH1, PRR5, SRSF11, PTTG1, SFXN1, RASA3, PIK3IP1, BDP1, ARHGEF12, NCAM1, TRIM38, MDM2, SPTAN1, VPS37B, SSX2IP, CD68, H2AC6, HEMGN, BAX, CD40LG, ENO1, ESCO1, AP3M2, MLLT6, NAMPT, MT-ND4L, MACF1, SOS1, ENDOD1, CEMIP2, TRIM33, KLHL35, SRSF7, RSF1, SORL1, RHOB, ITM2C, CDK17, NR4A2, AHCTF1, CCNA2, SPATA13, NCKAP1, LYST, VIM, PATL2, TMEM140, SOCS3, OGA, FBXO3, MSI2, G0S2, LENG8, MCTP2, TXK, SLC11A1, CENPF, CDCA7, PAFAH2, TOP2A, IER3, CDKN1A, SLC40A1, TIMP1, IKZF3, H2BC15, EGFL7, ZNF778, DENND3, ORMDL3, TP53INP1, CFD, CD300E, TBXA2R, TTC16, HLA-DQB1, IRF1, GPRIN3, TNFRSF18, TNFAIP2, GNB5, MPHOSPH9, IL2RG, TSTD1, YES1, PNISR, TSPO, SOCS1, TMIGD2, SLC25A42, GPR171, MZB1, ZFP36L1, ARHGAP6, FLT3LG, RAP1GAP2, VIL1, RASGRP1, S100A9, MPP1, MPIG6B, BEX2, RPLP0, H2BC11, SNX22, TMEM156, NFATC2, CCDC88A, IRF4, DUSP1, TRAF5, RBM26, PCP2, ANKRD44, YBX3, CD9, BIRC5, SYNE2, CDK5RAP2, BCL9L, AHNAK, ATAD5, C5AR1, APOBEC3H, CMC1, SYTL2, PROS1, TBX21, IFITM1, HMMR, MAP3K7CL, PRSS23, SELL, ZBP1, ID2, CEP78, EZH2, S100A10, ARL4C, S100A4, GAS2L1, MYLK, ERAP2, ITGB7, BTG1, RAB27B, SVIP, RNF19A, NFKBIZ, KLF2, UBE2C, NSUN6, SPINK2, PCLAF, MT-ND3, RPS27L, DDHD1, GMPR, PITPNM2, TTN, TRIM58, ARHGAP10, TCF7, MAST4, ATAD2, NCAPG, FOS, CCL3L1, CAV2, DLG3, LST1, PTGS1, H2AZ2, H1-2, CLEC12A, PRTFDC1, ADRB2, LGALS1, DNM3, MT-CO3, AKR1C3, CTDSPL, ABLIM1, PCSK7, SPTBN1, FHIT, APOBEC3A, RPSA, GADD45A, OCIAD2, PLAUR, RGS6, HMGB2, RAMP1, VMP1, CD69, SREK1, SAT1, RGS18, ZAP70, FTL, TNFRSF4, CHST12, JMJD1C, GBP5, ZFP36, JUNB, ESAM, JUN, TGFBR3, ITGAM, CCND2, EML4, NKG7, BBC3, GLCCI1, FCRL6, LTBP1, TNFRSF25, PIK3R1, ITGA6, FHL1, NMT2, KDM7A, TUBA1B, SLC38A1, ANKRD11, CD3D, SYNE1, HMGN2, ARID5B, NT5M, ASAH1, EVI2B, DDX6, IRS2, TRAT1, SLC4A7, PHF1, OPTN, CDK6, RORA, ACRBP, HERC1, TXNIP, CCL4, PCNA, GLS, SCML4, SMOX, PTGS2, CD52, HCST, HLA-DQA1, SLC2A3, CALD1, CD8B, KLHL24, CHI3L2, ENKUR, SCN1B, IRX3, PNN, ADAM19, TBC1D10C, PLOD2, SPIB, ITGB3, EGLN3, KLHDC8B, RNF125, PRKCH, MACIR, BRD1, APLP2, ODF2L, FKBP11, IL2RB, TNIK, KLRD1, H1-3, IL7R, VCAN, LEFTY1, ANKRD28, CYP1B1, S100A11, ITGB2, ABHD17A, PLAC8, CD96, STAT4, H1-10, IL32, CEP85L, SLF1, CES1, EGR1, P2RY10, HAUS3, CCR7, NCF2, PARP14, KLRG1, MSANTD3, APOBEC3G, NBEAL2, TSHZ2, ZNF683, AP1G1, DEK, PTMS, TUT4, ZNF274, NIPAL3, VEPH1, GZMK, ANKRD36C, TSC22D3, TNFSF8, CD36, CFP, NCF1, IGSF6, GOLGA4, CD27, S1PR5, GPR155, S100A6, CENPE, IFI44L, TSPYL2, HMGN1, PSME4, TNNC2, LILRB1, TALDO1, KLRC2, PPP2R2B, CCL5, PGGHG, CLSPN, XCL1, FGFBP2, EPB41, KIF2A, CD63, REL, TRABD2A, RPL3, RIC3, CHD3, TNFAIP3, LPIN1, STK17A, HLA-DRB1, CBLB, LAG3, NAP1L1, S100B, LY6E, H4C8, CA2, MMS22L, GAPDH, HLA-DPB1, RGCC, CTSD, H2AC8, CD320, DMXL2, DIPK1B, MT-ND6, CYBA, ARID4B, GZMH, LUC7L3, TUBA1A, ETS1, SET, ARL6IP1, TPX2, EFHD2, MMD, NCR1, FOXP1, DUSP4, RETN, ITGB1, AEN, ATP8B2, SOCS2, CDKN1C, CALR, CAPN12, CST7, GZMA, SMC4, SYTL3, GIMAP7, GAB3, CPNE5, TNRC6B, JAML, PLAAT4, PLA2G12A, ANP32B, MT-CO1, NFKBIA, NKTR, TYMS, PHLDA3, TGFB1I1, XCL2, ANKRD12, PDE4B, LTB, ECHDC2, ADGRG1, CTLA4, CD6, YPEL1, IER2, INTS6, MT-ND5, ISG20, RGS1, PNMA1, PTGDR, TNFRSF13C, CAND1, STAT1, ZNF331, HSPA5, NFAT5, RHOH, HLA-DMA, MTURN, ALOX5AP, SLC25A37, CST3, RBM25, TENT5C, ACTG1, ITM2A, FNBP1L, GZMB, SYNM, EOMES, TPM2, DAAM1, TESPA1, SBK1, PRKAR1B, TRIM56, BOD1L1, TAGLN2, CENPC, OAZ1, MDM4, C1orf21, ITGA4, SATB1, PCED1B, GK5, FAXDC2, ATRX, SLA2, NELL2, MLH3, CENPM, CREM, TYMP, PRH1, CD226, RB1CC1, FTH1, INPP4B, CXCR4, PRDM1, AIF1, TNFSF4, MT-CO2, ZEB2, PCNX1, TNRC6C, SOD2, SLFN12L, CDC14B, CLEC2D, TTC14, CLIC3, NCK2, CASP8, CCL3, SH2D2A, SIT1, MMRN1, ACAP1, TMEM176A, SEL1L3, LGALS3, TSPAN2, MLLT3, JAKMIP1, CCDC92, MISP3, SP4, CKS2, ASPM, CTSW, ATP2A3, HELB, IFI27, FCMR, CD247, STMN1, ZNF292, FBXO22, CCSER2, CX3CR1, LAIR2, OXTR, TIGIT, KLF6, LLGL2, GLUL, MT2A, PASK, APOE, PRKAR2B, CCNT1, CYP46A1, SH2D1A, NCALD, PAG1, OXNAD1, SPOCK2, ZBTB38, TTC7B, NCR3, PDE4D, F2R, LMNA, BCL2, KLRF1, RICTOR, GATA3, GSTP1, VPS13A, NMUR1, HSPA8, HSP90AB1, SLFN5, HLA-DOB, PEAR1, IKZF2, PHIP, H3C10, GPR183, ABCA2, RTKN2, CEBPD, LYZ, CCR6, CRYBG1, ASH1L, MYOM2, SAMHD1, CD14, HLA-DPA1, KLRC1, PRKCQ, SFI1, LRRK2, SLC38A2, MT-ND1, PLEKHF1, IFIT3, RPS6KA5, ANXA2, GCC2, SMCHD1, C1orf162, CEBPB, PRP4K, CD70, AREG, STMN3, GRN, ARK2C, MT-ND4, GOLGA8A, FCER1G, SMC2, PDLIM1, BIRC3, KMT2A, LEF1, STEAP4, SMPD3, MT-ND2, MX1, BICDL1, TMEM158, THBS1, NUSAP1, MYBL1, CD160, INO80D, PSIP1, TFDP2, ITGAL, DDIT4, SNRPN, GNAZ, RPS19, CD3E, PTPN7, GP6, HLA-DRB5, HELLS, MT-CYB, CD5, PCDH9, IFITM2, IFIT2, DLGAP5, GNLY, HNRNPA2B1, H2AZ1, CD8A, GZMM, NT5C3A, F2RL3, C12orf75, BEX3, XK, ADGRG5, NUCB2, BCL11B, RAB37, MAL, TFRC, LAPTM4B, CBX7, ABCC4, BTG2, PYHIN1, GPR174, H4C3, PAWR, NEK8, SH3BGRL2, DGKE, HMGB1, TMEM63A, ZDHHC21, SELP, TC2N, TSC22D1, DDX17, ATM, LTA4H, RAB6B, FAM13A, KLRB1, IVNS1ABP, TUBA4A, TSPOAP1, SNCA, C1orf56, FHL2, RRM2, MYO1F, PCSK6, AKNA, TUBB, NLRC5, TSPAN33, PTPN4, TPI1, NABP1, LYAR, IL18RAP, S100P, GRAP2, UHRF2, IFITM3, DUSP2, EHD3, CD3G, PARP15, FGL2, TRIM22, THEMIS, LDHA, CHD2, MCL1, ZDHHC17, CD28, ZNF276, DERL3, ZMAT3, SPON2, CDK13, CTNNB1, ZBTB16, PKIG, WSB1, HSP90B1, IFNG, KMT2C, PIM2, DMTN, NRGN, BRI3, OSBP2, AQP3, MIGA2, EVL, CRIP2, FOSB, TTC38, SRGN, FCGR3A, FUS, PDE3B, TMEM106C, H1-5, DUSP6, RSRP1, FRMD3, FLNA, JAM3, PBXIP1, MTSS1, MT-ATP6, MAF, MFAP3L, APBA2, JCHAIN, NIBAN3, CARD11, PARP8, CLK1, C12orf57, ATXN1, NLRC3, DGKD, PPM1K, SKAP1, TNFSF13B, USP28, HOPX

Column: 41467_2023_43656_MOESM4_ESM.xlsx-CYTOF_post_CAR_vs_CAR-Fig5-gene
Caption: on gene expression profiles and identified eight clusters corresponding to canonical cell types (Fig. **1**)  Supplementary Data 1
Genes (28): CD4, B3GAT1, CCR7, ITGA4, HAVCR2, CD38, CCR6, TNFRSF9, CCR4, CD19, PTPRC, CXCR5, IL2RB, ENTPD1, CD69, CD8A, IL7R, CD28, EOMES, DNA2, NCAM1, SELL, LAG3, TIGIT, KLRG1, CXCR3, PDCD1, CD274

Column: 41467_2023_43656_MOESM4_ESM.xlsx-Good_CYTOF_peak_CAR_vs_CAR-Fig-gene; 41467_2023_43656_MOESM4_ESM.xlsx-Good_CYTOF_late_CAR_vs_CAR-Fig-gene
Caption: on gene expression profiles and identified eight clusters corresponding to canonical cell types (Fig. **1**)  Supplementary Data 1
Genes (24): PTPRC, FAS, CTLA4, CD101, B3GAT1, IL7R, CD28, TIGIT, IL2RB, CD38, CD27, ENTPD1, TNFRSF9, LAG3, CD4, CD8A, ICOS, TNFRSF4, PDCD1, EOMES, CCR7, BTLA, CD274, CXCR3

Column: 41467_2023_43656_MOESM4_ESM.xlsx-Good_CYTOF_G2_CAR_vs_CAR-Fig2-gene
Caption: on gene expression profiles and identified eight clusters corresponding to canonical cell types (Fig. **1**)  Supplementary Data 1
Genes (21): CD28, B3GAT1, CXCR3, CD38, CD27, ICOS, CD8A, FAS, BTLA, ENTPD1, TNFRSF4, PTPRC, LAG3, TIGIT, CTLA4, IL7R, CD101, EOMES, IL2RB, CCR7, CD4

Column: 41467_2023_43656_MOESM5_ESM.xlsx-GSEA_FIgS2D-cluster; 41467_2023_43656_MOESM10_ESM.xlsx-2B-clusterCD8_paperName; 41467_2023_43656_MOESM10_ESM.xlsx-2C-clusterCD8_paperName; 41467_2023_43656_MOESM10_ESM.xlsx-2D-cluster; 41467_2023_43656_MOESM10_ESM.xlsx-3C-cluster; and 5 more
Caption: The neighbouring clusters C**2**  Supplementary Data 2
Genes (5): C4A, C5, C6, C2, C3

Column: 41467_2023_43656_MOESM10_ESM.xlsx-1D-gene
Caption: Source Data
Genes (43): TCF7, FTL, FGL2, JCHAIN, FTH1, GZMA, CD40LG, CST7, HMGB2, NRGN, CD69, NCOR2, TUBA1B, NKG7, CD3D, CST3, BCL2, ITM2A, HLA-DQA1, GZMB, FCGR3A, ITM2C, SELL, MZB1, CD14, IL32, IFITM3, FOXP3, GNLY, CD4, LST1, IL7R, FCER1G, STMN1, H2AC6, PRF1, TSC22D1, CD8A, LYZ, HMGB1, MKI67, CCL5, HLA-DRA

Column: 41467_2023_43656_MOESM10_ESM.xlsx-2D-gene
Caption: Source Data
Genes (45): CD69, IL15RA, GNLY, TIGIT, GZMK, ID2, ITGA4, CD27, HLA-E, NKG7, GZMH, MKI67, IL7R, PRF1, SOCS1, KLF2, RORA, ZEB2, KLRD1, FOS, KLRG1, CCL4, TOX, CISH, SH2D1A, HAVCR2, SOCS2, LTB, CXCR4, CD38, IL18R1, TNFRSF18, HMGB2, CD244, GZMB, KLRC2, LAG3, IFNG, TCF7, JUND, JUN, TBX21, IL10RA, CX3CR1, TGFB1

Column: 41467_2023_43656_MOESM10_ESM.xlsx-2E-gene
Caption: Source Data
Genes (24): NELL2, FCRL6, CD28, FCGR3A, GZMH, FGFBP2, MAF, NFKBIA, CX3CR1, TBX21, GZMK, ZEB2, KLF3, CXCR3, BIRC5, LTB, MYBL1, KLRC1, CD27, KLRG1, CISH, KLRD1, MCM5, CD226

Column: 41467_2023_43656_MOESM10_ESM.xlsx-2F-gene; 41467_2023_43656_MOESM10_ESM.xlsx-2G-gene
Caption: Source Data
Genes (40): GNLY, KLF3, MXD4, KLRC1, TIGIT, EGR1, FCRL6, GZMH, CCL4, TNF, ZEB2, IRF9, CD40LG, CISH, IL2RA, BACH2, CD160, BATF, IFNG, FGR, SOCS2, VEGFA, SATB1, KLRG1, PDCD1, CXCR6, CCR2, TNFRSF18, BATF3, TGFB1, ZAP70, TGFBR3, NKG7, IL18R1, LRRN3, IL7R, TNFSF14, NFKBIA, BCL2, IL13

Column: 41467_2023_43656_MOESM10_ESM.xlsx-5D-protein
Caption: Source Data
Genes (17): CCR4, EOMES, IL2RB, CD28, LAG3, SELL, KLRG1, TIGIT, HAVCR2, CD38, CD69, NCAM1, ENTPD1, B3GAT1, IL7R, CCR6, CXCR3

Column: 41467_2023_43656_MOESM10_ESM.xlsx-5E-gene
Caption: Source Data
Genes (6): B3GAT1, LAG3, TIGIT, NCAM1, IL2RA, CD28

Column: 41467_2023_43656_MOESM10_ESM.xlsx-6AB-GoodClusters; 41467_2023_43656_MOESM10_ESM.xlsx-7C_S6DEF-Cluster
Caption: Source Data
Genes (5): C6orf47, CLIC1, PRB3, BAG6, GPANK1

Column: 41467_2023_43656_MOESM10_ESM.xlsx-6C-gene
Caption: Source Data
Genes (13): CCR7, BTLA, CD8A, CTLA4, EOMES, CXCR3, CD27, B3GAT1, TNFRSF9, CD4, ICOS, CD28, LAG3

Column: 41467_2023_43656_MOESM10_ESM.xlsx-6E-gene
Caption: Source Data
Genes (9): IL2RA, B3GAT1, ENTPD1, CCR7, EOMES, ICOS, CD28, CTLA4, TIGIT

Column: 41467_2023_43656_MOESM10_ESM.xlsx-6F-gene
Caption: Source Data
Genes (9): CD27, EOMES, TIGIT, IL2RB, CD4, CTLA4, ICOS, BTLA, ENTPD1

Column: 41467_2023_43656_MOESM10_ESM.xlsx-7E-gene
Caption: Source Data
Genes (13): TNF, IFNGR1, IL15, IL12RB1, IFNG, ICOS, TNFRSF1A, IL12RB2, IL18, IL12A, IL18R1, FAS, IL15RA

Column: 41467_2023_43656_MOESM10_ESM.xlsx-S3F-gene
Caption: Source Data
Genes (42): B3GAT1, GNLY, KLRC1, EGR1, IL18R1, CST7, CXCR4, BCL2, TGFB1, KLF3, IL15RA, CD38, IL7R, TIGIT, HAVCR2, GZMB, IFNG, CD27, EOMES, GZMH, MKI67, ITGA4, IFITM2, CCL5, KLRD1, FCRL6, CCL4, NKG7, KLRG1, IKZF2, LTB, TCF7, IL10RA, RORA, TBX21, CD160, NCAM1, KLF2, CX3CR1, CD69, FOS, GZMK
